Source: Rummagene, which extracts columns of genes from supplementary tables. Genes are given as human symbols even where the study used another organism, and not in the table's order.

Genes (6): ANGPTL6, FCN3, PON1, FKBP2, ST6GAL2, APOL1
Column: fonc-14-1309842.nxml-Table_2-Items

Paper: PMC10894981
